Paper: PMC7618310 (part 1 of 7)
Gene lists read by software from the paper's tables and supplementary files (Rummagene). Names were converted to human gene symbols, whatever the organism studied; row order is not kept.

Column: EMS209392-supplement-Table_S1.xlsx-HEK_CAPture_Con_vs_Centrinone-Unnamed_0
Genes (1023): AAAS, AATF, ABCA10, ABCD3, ABCF1, ABT1, ACACA, ACACB, ACBD3, ACIN1, ACP1, ACTB, ACTG2, ACTR1A, ADAR, ADNP, AGK, AHCTF1, AHCY, AHI1, AKAP8, AKAP9, AKIP1, AKNA, ALB, ALMS1, ALOX12B, ALYREF, AMOT, ANKRD26, ANXA2, APOC3, AQR, ARCN1, ARF4, ARF5, ARG1, ARHGDIA, ARL1, ARL6IP4, ARMC9, ARRB2, ASAH1, ATP5F1D, ATP6V0A1, ATRNL1, ATRX, AURKA, AURKB, B9D1, B9D2, BAG2, BANF1, BARHL1, BAZ1A, BAZ1B, BCLAF1, BICD1, BICD2, BMP1, BMS1, BOLA2, BOP1, BPTF, BRD7, BRIX1, BRPF1, BRWD1, BTRC, BUD13, BYSL, C18orf54, C19orf44, C1QBP, C1orf35, C2CD3, CAAP1, CACTIN, CALM2, CAMK2D, CAMSAP3, CANX, CAPZA1, CAPZB, CASP14, CAT, CBX1, CBX3, CBX5, CBX8, CBY1, CC2D2A, CCDC102A, CCDC112, CCDC137, CCDC138, CCDC14, CCDC15, CCDC150, CCDC171, CCDC18, CCDC34, CCDC57, CCDC59, CCDC61, CCDC71, CCDC77, CCDC8, CCDC86, CCHCR1, CCP110, CCSAP, CCSER2, CCT3, CCT4, CCT7, CCT8, CD72, CDC14A, CDC5L, CDCA8, CDK5, CDK5RAP2, CDSN, CDYL, CEBPZ, CENPB, CENPC, CENPV, CEP112, CEP120, CEP128, CEP131, CEP135, CEP15, CEP152, CEP162, CEP164, CEP170, CEP170B, CEP19, CEP192, CEP20, CEP250, CEP290, CEP295, CEP350, CEP41, CEP43, CEP44, CEP55, CEP57, CEP57L1, CEP63, CEP68, CEP70, CEP72, CEP76, CEP78, CEP83, CEP85, CEP85L, CEP89, CEP95, CEP97, CETN2, CETN3, CFAP410, CFAP61, CHCHD3, CHD1, CHD4, CHIA, CHTOP, CIBAR1, CIRBP, CKAP2, CKAP5, CKB, CKMT1A, CLASP1, CLASP2, CLINT1, CNP, CNTLN, CNTRL, CNTROB, COIL, COL1A1, COPA, COPB1, COPB2, COPE, COPG1, COPG2, COPZ1, COXFA4, CP, CPA4, CPAP, CPLANE1, CPLANE2, CPNE6, CPQ, CPSF1, CRBN, CRNKL1, CROCC, CSE1L, CSF3R, CSNK2B, CSPP1, CSTA, CSTB, CTBP2, CTNND1, CTSA, CTSD, CTSH, CTTNBP2, CUL1, CUL4A, CUL4B, CYFIP1, DCD, DCP1A, DCTN1, DCTN2, DDB1, DDX10, DDX17, DDX18, DDX21, DDX27, DDX39B, DDX3X, DDX41, DDX46, DDX5, DDX50, DDX54, DDX56, DEK, DEPDC7, DHPS, DHX15, DHX30, DHX37, DHX8, DHX9, DIABLO, DKC1, DMAP1, DNAJA3, DNAJB6, DNAJC10, DNAJC9, DNMT3B, DNTTIP2, DRC4, DSC1, DSG1, DSP, DUSP11, DYNC1H1, DYNLL1, DZIP1, DZIP1L, EBNA1BP2, ECM1, EDC3, EDC4, EEF1A1, EFCAB11, EFTUD2, EHMT1, EIF4A1, EIF4A3, EIF6, ELAVL1, EMD, EMSY, ENO1, EPB41L5, ESRRA, FABP5, FAH, FAM133B, FAM13A, FAM161A, FAU, FBF1, FBL, FBXW11, FLG, FLG2, FLNA, FLNB, FMR1, FSAF1, FTSJ3, FUS, FUZ, FXR1, FXR2, GAN, GAPDH, GAR1, GART, GBP6, GFPT1, GGCT, GGH, GLRX, GNL2, GNL3, GPATCH4, GPI, GPNMB, GRB2, GSDMA, GSK3B, GTPBP4, H1-0, H1-10, H1-2, H2AC1, H2AC12, H2AC20, H2AC21, H2AZ1, H2BC11, H2BC12, H3C1, HAL, HAUS1, HAUS2, HAUS3, HAUS4, HAUS5, HAUS6, HAUS7, HAUS8, HCN1, HEATR1, HERC2, HERC5, HIVEP1, HMG20A, HMGA2, HNRNPA1, HNRNPA1L2, HNRNPA2B1, HNRNPA3, HNRNPAB, HNRNPC, HNRNPCL1, HNRNPD, HNRNPDL, HNRNPF, HNRNPH1, HNRNPH3, HNRNPK, HNRNPL, HNRNPM, HNRNPU, HNRNPUL1, HNRNPUL2, HOXB7, HOXD13, HRNR, HSBP1, HSD17B4, HSP90AA1, HSP90AB1, HSPA1B, HSPA5, HSPA6, HSPA8, HSPA9, HSPB1, HSPD1, HSPE1, HYDIN, HYLS1, IFFO1, IFFO2, IGF2BP1, IGF2BP2, IGF2BP3, ILF2, ILF3, IMMT, IMP3, IMP4, IMPDH2, INA, INCENP, INTS6, INTU, IQCB1, IQCC, IQGAP1, IQGAP3, IRAK1BP1, IRS4, ISY1, JUP, KCNAB2, KCTD15, KDM1A, KHSRP, KIAA0586, KIAA0753, KIAA1328, KIAA1549, KIF20A, KIF22, KIF24, KIF27, KIF2A, KIF2C, KIF5B, KIF7, KIZ, KLC1, KMT2A, KNOP1, KPLCE, KPNA2, KPNA3, KPNB1, KPRP, KRI1, KRR1, KRT1, KRT10, KRT12, KRT14, KRT16, KRT17, KRT2, KRT23, KRT24, KRT25, KRT5, KRT6A, KRT6B, KRT77, KRT78, KRT8, KRT80, KRT9, LARP1, LAS1L, LCP1, LDHB, LGALS7, LHCGR, LINGO2, LMNA, LMNB1, LMNB2, LONRF1, LRRC45, LRRCC1, LUC7L, LUC7L2, LUC7L3, LUZP1, LYAR, LYZ, MACROH2A1, MACROH2A2, MAD2L1, MAGOH, MAP7, MAP7D1, MAP7D2, MAP7D3, MAP9, MARCKSL1, MARK4, MATR3, MCCC1, MCCC2, MCM3, MCM6, MDN1, MECP2, MFAP1, MGAM, MIB1, MIIP, MKI67, MKS1, MLF2, MPHOSPH10, MPHOSPH8, MPHOSPH9, MRE11, MRPL15, MRPL22, MRPL23, MRPL47, MRPS15, MRPS17, MRPS18B, MRPS22, MRPS25, MRPS26, MRPS27, MRPS34, MRTO4, MTA1, MTF2, MTHFD2, MTREX, MUC5B, MYBBP1A, MYF5, MYH7, MYH9, MYL12A, MYL6, MYO5C, MYO6, MZT1, MZT2B, NAP1L1, NAT10, NBN, NCBP1, NCCRP1, NCS1, NDC1, NDE1, NDEL1, NEDD1, NEK1, NEK2, NEURL4, NGDN, NHP2, NIFK, NIN, NIPBL, NKAP, NKAPD1, NLN, NME7, NOC3L, NOC4L, NOL10, NOL11, NOL12, NOL6, NOL7, NOL9, NOLC1, NOM1, NOP2, NOP53, NOP56, NOP58, NPHP1, NPHP4, NPM1, NPRL2, NPTX1, NPTX2, NSA2, NSD2, NTPCR, NUCLEOLIN, NUMA1, NUP107, NUP133, NUP153, NUP155, NUP160, NUP205, NUP210, NUP214, NUP35, NUP43, NUP62, NUP88, NUP93, NUP98, NUSAP1, NVL, ODF2, ODF2L, OFD1, PABPN1, PARP1, PBRM1, PC, PCBP1, PCBP2, PCCA, PCCB, PCM1, PCMT1, PCNT, PDCD11, PDE9A, PDIA6, PDS5A, PDXDC1, PELP1, PES1, PFN1, PFN2, PGAM5, PHC1, PHC2, PHGDH, PHIP, PHLDB1, PHLDB3, PIBF1, PIP, PITX3, PKP1, PKP2, PLK1, PLK4, PML, PNN, POC1A, POC1B, POC5, POGZ, POLDIP3, POLR2A, POLR2B, POLR2E, POLR2K, POLR3H, PPA2, PPAN, PPHLN1, PPIA, PPP1CA, PPP1CB, PPP1CC, PPP1R35, PPP2CB, PPP2R1A, PPP2R2A, PPP2R3B, PPP2R3C, PRDM15, PRDX1, PRDX2, PRDX6, PRKACA, PRKAR2A, PRKAR2B, PRKCA, PRMT5, PROSER3, PRP4K, PRPF19, PRPF40A, PRPF8, PRSS1, PSMD2, PTBP1, PUF60, PUM3, PWP2, RAB10, RAB35, RAB5A, RAD50, RAE1, RAI1, RALY, RANBP2, RANGAP1, RARS1, RBBP4, RBM12B, RBM14, RBM15, RBM15B, RBM28, RBM34, RBM39, RBM4B, RBM5, RBM8A, RBMX, RBMX2, RBMXL1, RCC2, RCL1, RCN2, RNPS1, RP9, RPA1, RPF1, RPF2, RPGRIP1L, RPL10, RPL10A, RPL11, RPL12, RPL13, RPL14, RPL15, RPL17, RPL18, RPL18A, RPL19, RPL21, RPL22, RPL23, RPL23A, RPL24, RPL26, RPL27, RPL27A, RPL29, RPL3, RPL31, RPL34, RPL35, RPL36, RPL36A, RPL37A, RPL38, RPL4, RPL6, RPL7, RPL7A, RPL7L1, RPL8, RPL9, RPLP0, RPLP1, RPLP2, RPRD1A, RPS10, RPS11, RPS13, RPS14, RPS15, RPS15A, RPS16, RPS17, RPS18, RPS19, RPS19BP1, RPS2, RPS20, RPS21, RPS23, RPS24, RPS25, RPS26, RPS27, RPS27L, RPS3, RPS3A, RPS4X, RPS6, RPS8, RPS9, RPSA, RRBP1, RRP12, RRP15, RRP1B, RRP7A, RRP8, RRP9, RRS1, RSF1, RSL1D1, RTTN, RUVBL1, RUVBL2, S100A14, S100A7, S100A8, SACK1H, SACS, SAFB, SAMD3, SART1, SART3, SASS6, SAXO6, SBSN, SCAF1, SCAF11, SCFD1, SCLT1, SCYL1, SDAD1, SDCCAG8, SDHB, SEC13, SEC23A, SEC24C, SEC24D, SEC61A1, SENP1, SENP3, SERBP1, SERPINB12, SERPINB3, SF3A1, SF3A3, SF3B1, SF3B2, SF3B3, SF3B4, SFI1, SHKBP1, SI, SKP1, SLAIN1, SLAIN2, SLC25A4, SLC25A5, SLC25A6, SLIT2, SLTM, SMAP2, SMARCA1, SMARCA4, SMARCA5, SMARCC1, SMC1A, SMC3, SND1, SNRNP200, SNRNP40, SNRPA1, SNRPB, SNRPB2, SNRPE, SNRPF, SNU13, SNW1, SNX5, SOCS7, SON, SPATA18, SPATA24, SPATA31F3, SPATA6, SPEN, SPICE1, SPOUT1, SQSTM1, SRP14, SRPRB, SRRM1, SRRM2, SRSF1, SRSF10, SRSF11, SRSF2, SRSF3, SRSF5, SRSF7, SRSF9, SSB, SSNA1, SSRP1, SSX2IP, STATH, STAU1, STEEP1, STIL, STK36, STOML2, SUB1, SUFU, SUGP2, SUMO2, SUN1, SUPT16H, SURF6, SYNE2, TARBP1, TARDBP, TBC1D31, TBCCD1, TBL3, TCEAL4, TCHH, TCHP, TCOF1, TCP1, TCTN1, TCTN2, TEX10, TEX9, TFAM, TGM1, TGM3, THRAP3, TMEM209, TNPO2, TOP1, TOP2A, TOP2B, TP53, TPM3, TPR, TRA2A, TRA2B, TRAF7, TRIM24, TRIM27, TRIM28, TRIM37, TRMO, TSPYL2, TTBK2, TTF1, TTLL4, TUBA1A, TUBA1B, TUBAL3, TUBB, TUBB2A, TUBB2B, TUBB3, TUBB4A, TUBB4B, TUBB6, TUBG1, TUBGCP2, TUBGCP3, TUBGCP4, TUBGCP5, TUBGCP6, TUFM, TWNK, TXN, U2AF1, U2AF2, U2SURP, UBAP2L, UBC, UHRF1, USO1, USP42, USP9X, UTP11, UTP14A, UTP15, UTP18, UTP20, UTP25, UTP3, UTP6, VDAC1, VDAC2, VIM, VNN2, VPS13A, WBP11, WDCP, WDPCP, WDR12, WDR18, WDR3, WDR36, WDR43, WDR46, WDR47, WDR62, WDR90, WDR91, WIZ, WRAP73, XPO1, XRCC6, XRN2, YARS1, YBX1, YBX3, YTHDF3, YWHAB, YWHAE, YWHAG, YWHAH, YWHAQ, YWHAZ, ZBTB21, ZC3H12B, ZC3H14, ZCCHC17, ZKSCAN3, ZMYM3, ZMYM4, ZMYND8, ZNF280C, ZNF281, ZNF292, ZNF326, ZNF48, ZNF512, ZNF512B, ZNF57, ZNF574, ZNF594, ZNF624, ZNF638, ZNF644, ZNF696, ZNF7, ZNF777, ZNF865

Column: EMS209392-supplement-Table_S1.xlsx-HEK_CAPture_Centrinone-Unnamed_0
Genes (629): AATF, ACACA, ACACB, ACBD3, ACP1, ACTB, ACTBL2, ACTG2, AGK, AHCY, AKNA, ALB, ALDH18A1, ALDOA, ALMS1, ALYREF, AMOT, AMY2A, ANKRD26, ANXA1, ANXA2, ANXA5, APOC3, ARCN1, ARF3, ARF4, ARG1, ARHGDIA, ARL6IP4, ATAD3A, ATP1A3, ATP5F1A, ATP5F1B, ATP5ME, ATRX, AZGP1, BCLAF1, BCO2, BLMH, BOLA2, BOP1, BZW1, C1QBP, C1orf35, C2CD3, CACTIN, CALML5, CANX, CASP14, CAT, CBX3, CBX5, CCDC102A, CCDC14, CCDC150, CCDC59, CCDC61, CCDC77, CCSAP, CCT2, CCT3, CCT4, CCT8, CDC5L, CDK5RAP2, CDSN, CEBPZ, CEP120, CEP128, CEP135, CEP15, CEP152, CEP164, CEP170, CEP192, CEP250, CEP350, CEP43, CEP57, CEP57L1, CEP63, CEP70, CEP83, CEP89, CEP95, CETN2, CETN3, CFL1, CHCHD3, CHIA, CHTOP, CKAP5, CKB, CKM, CKMT1A, CLIC1, CLTC, CNTRL, COPA, COPB1, COPB2, COPE, COPG1, COPG2, COPZ1, COX7C, COXFA4, CP, CPA4, CPQ, CRACR2A, CRBN, CRKL, CROCC, CSE1L, CST6, CSTA, CSTB, CTPS1, CTSD, CWC25, DCAF7, DCD, DDB1, DDX1, DDX10, DDX17, DDX18, DDX21, DDX27, DDX39A, DDX3X, DDX3Y, DDX41, DDX46, DDX5, DEK, DHX15, DHX8, DHX9, DIABLO, DKC1, DNAJB8, DOK2, DPP4, DSC1, DSC3, DSG1, DSP, DYNC1H1, DYNLL1, DZIP1, EEF1A1, EEF1B2, EEF1D, EEF2, EFHB, EFTUD2, EIF2S1, EIF2S3, EIF4A1, EIF5A2, ELAVL1, ENO1, EPB41L5, EPC2, ERH, EXOSC10, FABP5, FAH, FAM133B, FAM156A, FASN, FAU, FBF1, FBL, FEN1, FLG, FLG2, FLNA, FMR1, FOXO4, FTSJ3, FUBP1, FUS, FXR1, FXR2, GAPDH, GAR1, GGCT, GLRX3, GNL2, GNL3, GPATCH4, GTPBP4, H1-0, H1-10, H1-2, H2AC12, H2AC21, H2AZ1, H2BC11, H2BC12, H3-5, H3C1, HAL, HAUS4, HAUS6, HBA1, HBB, HBD, HERC2, HERC5, HMGB3, HNRNPA1L2, HNRNPA2B1, HNRNPA3, HNRNPC, HNRNPCL2, HNRNPD, HNRNPF, HNRNPH1, HNRNPH3, HNRNPK, HNRNPM, HNRNPU, HNRNPUL1, HPRT1, HRNR, HSBP1, HSP90AA1, HSP90AB1, HSP90B1, HSPA1B, HSPA4, HSPA5, HSPA8, HSPA9, HSPB1, HSPD1, HSPE1, IGF2BP1, IGF2BP3, ILF2, IMP4, IMPDH2, IRAK1BP1, JUP, KHSRP, KNOP1, KPLCE, KPNA2, KPRP, KRT1, KRT10, KRT13, KRT14, KRT16, KRT17, KRT19, KRT2, KRT20, KRT3, KRT4, KRT5, KRT6A, KRT6B, KRT75, KRT77, KRT78, KRT80, KRT9, LACRT, LAMC3, LARP7, LASP1, LCN2, LDHA, LDHB, LGALS7, LMNA, LMNB1, LMNB2, LRPPRC, LRRC59, LRRC8D, LTV1, LUC7L, LUC7L2, LUC7L3, LYAR, LYZ, MACROH2A1, MAD2L1, MAGED2, MAGED4, MATR3, MCCC1, MCCC2, MCM4, MDH2, MGAM, MIIP, MLF2, MPHOSPH9, MROH2A, MRPS22, MRPS26, MTHFD2, MTPN, MUCL1, MYBBP1A, MYF5, MYH15, MYH9, MYL12A, MYL6, MZT2B, NACA, NAP1L1, NASP, NGDN, NIN, NKAP, NKAPD1, NME1, NME7, NOC2L, NOC3L, NOL10, NOL12, NOLC1, NOP16, NOP2, NOP53, NOP56, NOP58, NPM1, NPTX1, NPTX2, NSA2, NUCLEOLIN, NUP155, NUP214, NUP88, NUP98, OAT, ODF2, ODF2L, OFD1, OXA1L, P4HB, PAICS, PARP1, PC, PCBP1, PCBP2, PCCA, PCCB, PCMT1, PCNA, PCNT, PDCD6IP, PDIA3, PDIA4, PDIA5, PDIA6, PEBP1, PES1, PFN1, PFN2, PGAM5, PGRMC1, PHB1, PHB2, PHF6, PHGDH, PIBF1, PKM, PKP1, PLK1, PLK4, PLS3, PNISR, POC1B, POC5, POLDIP3, POLR3H, PPIA, PPP1CA, PPP1CC, PPP2R1A, PPP2R2A, PPP2R3C, PRDX1, PRDX2, PRDX6, PRKCA, PRKCSH, PRKDC, PRMT1, PRP4K, PRPF19, PRPF8, PSMA7, PSMB6, PSMD3, PTBP1, PTMS, PTPN7, PUF60, RAB10, RAB5A, RACK1, RAE1, RAN, RANBP1, RANGAP1, RBBP4, RBBP6, RBBP7, RBFOX2, RBM14, RBM25, RBM39, RBM4B, RBM8A, RBMX, RBMX2, RBMXL1, RCBTB1, RCC1, RCC2, RCN2, RIDA, RNPS1, RP9, RPGRIP1L, RPL10, RPL10A, RPL11, RPL12, RPL13, RPL14, RPL17, RPL18, RPL19, RPL22, RPL23, RPL23A, RPL24, RPL26, RPL27, RPL27A, RPL29, RPL31, RPL34, RPL35, RPL36, RPL36A, RPL37A, RPL38, RPL39, RPL4, RPL6, RPL7, RPL7A, RPL7L1, RPL8, RPL9, RPLP0, RPLP2, RPN1, RPN2, RPS10, RPS11, RPS13, RPS14, RPS15, RPS15A, RPS16, RPS17, RPS18, RPS19, RPS19BP1, RPS2, RPS20, RPS23, RPS24, RPS25, RPS26, RPS27, RPS27L, RPS28, RPS3, RPS3A, RPS4X, RPS6, RPS7, RPS8, RPS9, RPSA, RRP12, RRP15, RRP1B, RUVBL1, RUVBL2, S100A11, S100A14, S100A7, S100A8, S100A9, SARNP, SAXO6, SCAF1, SCLT1, SDAD1, SEC23A, SEC24C, SEC61A1, SEPTIN5, SERBP1, SERPINB12, SERPINB3, SET, SF3B4, SFXN1, SI, SKP1, SLC13A5, SLC25A3, SLC25A5, SLC25A6, SLC3A2, SMAP2, SMARCA5, SNRNP200, SNRNP70, SNRPB, SNRPD2, SNRPF, SNU13, SON, SPICE1, SPOUT1, SRRM1, SRRM2, SRSF1, SRSF11, SRSF2, SRSF3, SRSF5, SSB, STEEP1, STIP1, STOML2, SUB1, SUMO2, SUPT16H, SYF2, SYNCRIP, SYNE1, SYT10, TAGLN2, TBC1D31, TCEAL4, TCOF1, TCP1, TDRD6, TFG, TGM1, TGM3, THRAP3, TIAL1, TMPO, TNPO1, TOP1, TOP2A, TP53, TPI1, TPM3, TPM4, TRA2A, TRA2B, TRAP1, TRIM27, TRIM28, TRIM7, TSPYL2, TTF1, TTR, TUBA1B, TUBA1C, TUBB, TUBB2A, TUBB4B, TUFM, TXN, U2AF1, U2AF2, U2SURP, UBA1, UBAP2L, UBC, UBE2N, UCHL1, USP42, UTP3, VCP, VDAC1, VDAC2, VIM, VNN2, WDR12, XPO1, XRCC6, YBX1, YTHDF2, YTHDF3, YWHAB, YWHAE, YWHAG, YWHAH, YWHAQ, YWHAZ, ZCCHC17, ZKSCAN8, ZNF350, ZNF512

Column: EMS209392-supplement-Table_S1.xlsx-Control_Bead_only-Unnamed_0; EMS209392-supplement-Table_S2.xlsx-Bead-only_control_30mill-Unnamed_0
Genes (855): AAAS, AARS2, AATF, ABCA10, ABT1, ACACA, ACACB, ACAT1, ACIN1, ACOX1, ACP1, ACTB, ACTG2, ADAM2, ADAR, ADNP, AFDN, AGBL2, AGK, AHCTF1, AIFM1, AKAP17A, AKAP8, ALB, ALDH18A1, ALYREF, AMOT, ANXA2, ANXA7, APOC3, APOC4, ARF4, ARF5, ARG1, ARL1, ARL6IP4, ATAD2, ATAD2B, ATAD3A, ATAD3C, ATP2A1, ATP5F1A, ATP5F1B, ATP5F1C, ATP5F1D, ATRNL1, ATRX, AURKB, BAG2, BAG4, BANF1, BAZ1B, BAZ2A, BCAS2, BCLAF1, BLMH, BMI1, BMS1, BOP1, BRD1, BRIX1, BSPRY, BUB3, BYSL, C11orf98, C1QBP, C1R, C1orf35, C5orf24, CAAP1, CALM2, CAPN7, CAPZA1, CASP14, CAT, CBX1, CBX2, CBX3, CBX5, CBX8, CCDC137, CCDC61, CCDC71, CCDC86, CCT2, CCT3, CCT4, CCT5, CCT6A, CCT7, CCT8, CDC40, CDC5L, CDCA5, CDCA8, CDSN, CDYL, CEBPZ, CELSR2, CENPB, CENPC, CENPV, CEP128, CEP170, CETN2, CFAP61, CFL1, CHAF1B, CHAMP1, CHCHD3, CHCHD6, CHD2, CHD4, CHERP, CHIA, CHTOP, CIRBP, CIZ1, CKAP4, CKB, CLINT1, CLTC, CNN2, CNP, COG1, COIL, COL1A1, COLEC11, COXFA4, CP, CPQ, CRNKL1, CSE1L, CST6, CTPS1, CTTN, CUL4A, CUL4B, CWC25, DARS2, DBT, DCAF13, DCD, DDB1, DDX17, DDX18, DDX21, DDX27, DDX39B, DDX3X, DDX3Y, DDX41, DDX5, DDX56, DHX15, DHX30, DHX33, DHX9, DKC1, DLST, DMAP1, DNAJA1, DNAJA2, DNAJA3, DNAJB11, DNAJB6, DNAJB8, DNAJC9, DNTT, DNTTIP2, DSC1, DSG1, DSP, DVL2, DYNLL1, EARS2, EBNA1BP2, ECH1, ECI1, ECI2, EEF1A1, EEF1B2, EEF1G, EEF2, EFTUD2, EHMT1, EHMT2, EIF4A1, EIF4A3, EIF4H, EIF6, ELAC2, ELAVL1, ELP1, EMD, EMG1, ENAH, ENO1, ENY2, ERAL1, ERLIN2, ESF1, ETFA, EWSR1, EXOSC6, FABP12, FABP5, FAH, FAM133B, FAR1, FARSA, FASN, FAU, FBL, FLG2, FLNA, FOXRED1, FSAF1, FTSJ3, FUBP3, FUS, FXR1, GADD45GIP1, GAPDH, GAR1, GATAD2A, GBE1, GCAT, GFM1, GGCT, GLS, GLUD1, GNG12, GNL2, GNL3, GPATCH4, GPC6, GPR63, GRPEL1, GSTP1, GTF2I, GTPBP3, GTPBP4, GTPBP6, H1-0, H1-10, H1-2, H2AC1, H2AC12, H2AC20, H2AC4, H2AZ1, H2BC11, H2BC12, H3-5, H3C1, HADHA, HAT1, HAX1, HDAC1, HDHD5, HEATR1, HELZ, HERC5, HEXA, HLA-A, HLCS, HMBOX1, HMG20A, HMGA2, HNRNPA0, HNRNPA1, HNRNPA1L2, HNRNPA2B1, HNRNPA3, HNRNPAB, HNRNPC, HNRNPCL1, HNRNPD, HNRNPDL, HNRNPF, HNRNPH1, HNRNPH2, HNRNPH3, HNRNPK, HNRNPL, HNRNPM, HNRNPR, HNRNPU, HNRNPUL1, HNRNPUL2, HOXA5, HOXD13, HP1BP3, HRNR, HSD17B10, HSD17B4, HSDL2, HSP90AA1, HSP90AB1, HSP90B1, HSPA1B, HSPA5, HSPA6, HSPA8, HSPA9, HSPB1, HSPD1, HSPE1, HSPH1, IARS2, IGF2BP1, IGF2BP2, IGF2BP3, IK, ILF2, ILF3, IMMT, IMP3, IMP4, INA, INCENP, IRS4, ISY1, ITGA9, JADE3, JUP, KAT7, KDM1A, KDM2A, KHSRP, KIF23, KNOP1, KPLCE, KPNA2, KPNA3, KPNB1, KRI1, KRR1, KRT1, KRT10, KRT14, KRT16, KRT17, KRT2, KRT5, KRT6A, KRT6B, KRT77, KRT78, KRT80, KRT9, LARS2, LAS1L, LBR, LCT, LDHA, LDHB, LGALS7, LMNA, LMNB1, LMNB2, LONP1, LRPPRC, LSM14B, LUC7L2, LUC7L3, LY75, LYAR, LYSMD3, LYZ, MACROH2A1, MACROH2A2, MAGOH, MAK16, MAP4K4, MARCKSL1, MARF1, MARK2, MARK3, MATR3, MBD1, MCCC1, MCCC2, MCM4, MCM5, MDC1, MECP2, MFAP1, MGAM, MICOS13, MID1IP1, MKI67, MPHOSPH10, MPHOSPH8, MRE11, MRPL11, MRPL22, MRPL24, MRPL37, MRPL50, MRPS14, MRPS17, MRPS18B, MRPS22, MRPS25, MRPS26, MRPS27, MRPS34, MRTO4, MTA1, MTA2, MTF2, MTG2, MTHFD1, MTHFD1L, MTHFD2, MTIF2, MTPN, MTR, MUCL1, MYBBP1A, MYEF2, MYF6, MYH10, MYOD1, NACA2, NAP1L1, NAT10, NBN, NCBP1, NCBP2, NCOA5, NDUFA5, NDUFS1, NDUFS2, NDUFS3, NDUFV1, NEDD8, NEMP1, NGDN, NIFK, NKAP, NKAPD1, NKD2, NKRF, NKTR, NME1, NOA1, NOC2L, NOC4L, NOL10, NOL11, NOL12, NOL6, NOL9, NOLC1, NONO, NOP14, NOP16, NOP2, NOP56, NOP58, NPM1, NSA2, NSD2, NT5DC2, NTPCR, NUCLEOLIN, NUMA1, NUP107, NUP133, NUP153, NUP155, NUP160, NUP188, NUP205, NUP210, NUP214, NUP35, NUP50, NUP54, NUP62, NUP88, NUP93, NUP98, NVL, NXF1, ODAD2, ODF2, PABPC3, PABPN1, PAK1IP1, PARN, PARP1, PC, PCBP2, PCCA, PCCB, PCK2, PCMT1, PCNA, PDCD11, PDCD6, PDCD6IP, PDHB, PDIA4, PELP1, PES1, PFKL, PGAM5, PGRMC1, PHC2, PHF14, PHF5A, PHGDH, PHIP, PINX1, PIP, PKD1, PKD1L1, PKM, PKP1, PKP2, PNN, PNO1, PNP, POF1B, POGZ, POLDIP2, POLDIP3, POLR2A, POLR2B, POLR2C, POLR2D, POLR2E, POLR2H, POLR2K, POM121C, PPA2, PPAN, PPIA, PPIG, PPIL1, PPP1CC, PPP2R2A, PRAMEF20, PRDX1, PRDX2, PRDX3, PRDX5, PRDX6, PRKDC, PRP4K, PRPF19, PRPF38A, PRPF40A, PRPF6, PRPF8, PSMB5, PSMC2, PSPC1, PTBP1, PUF60, PUM3, PWP2, PYCR1, PYCR2, RAB10, RAD21, RAD23B, RAD50, RAE1, RALY, RANBP2, RANGAP1, RBBP4, RBFOX2, RBM14, RBM22, RBM25, RBM28, RBM34, RBM39, RBM4, RBM8A, RBMS1, RBMX, RBMX2, RCC2, RCL1, RCN2, REXO4, RIF1, RLF, RNF170, RNF2, RNPS1, RP9, RPA2, RPF2, RPL10, RPL10A, RPL11, RPL12, RPL13, RPL14, RPL15, RPL17, RPL18, RPL19, RPL21, RPL22, RPL23, RPL23A, RPL24, RPL26, RPL27, RPL27A, RPL29, RPL3, RPL31, RPL32, RPL35, RPL35A, RPL36, RPL37A, RPL38, RPL4, RPL5, RPL6, RPL7, RPL7A, RPL7L1, RPL8, RPL9, RPLP0, RPLP1, RPLP2, RPS10, RPS11, RPS12, RPS13, RPS14, RPS15, RPS15A, RPS16, RPS17, RPS18, RPS2, RPS23, RPS24, RPS25, RPS26, RPS27, RPS27L, RPS28, RPS3, RPS3A, RPS4X, RPS5, RPS6, RPS7, RPS8, RPS9, RPSA, RPUSD3, RRP1, RRP12, RRP15, RRP1B, RRP7A, RRP8, RRS1, RSF1, RSL1D1, RTCB, RUVBL1, RUVBL2, S100A8, S100A9, SAFB, SAFB2, SARS2, SART1, SBSN, SDHB, SEC24C, SEC61A1, SENP3, SERBP1, SET, SF1, SF3A1, SF3A3, SF3B1, SF3B2, SF3B3, SF3B4, SF3B6, SFPQ, SHMT1, SKP1, SLC25A11, SLC25A3, SLC25A5, SLC25A6, SLTM, SMAP2, SMARCA1, SMARCA5, SMARCE1, SMC1A, SMC2, SMC3, SMC4, SMC6, SMIM3, SMNDC1, SMU1, SNRNP200, SNRNP40, SNRNP70, SNRPA1, SNRPB, SNRPB2, SNRPD1, SNRPD2, SNRPD3, SNRPE, SNRPF, SNU13, SNW1, SON, SPDYE5, SRPRB, SRRM1, SRRM2, SRSF1, SRSF10, SRSF3, SRSF6, SRSF7, SRSF9, SSR4, SSRP1, STAG2, STAU1, STIP1, STOML2, STRAP, SUB1, SUGP2, SUMO2, SUN1, SUPT16H, SURF6, SUV39H2, SUZ12, SYNCRIP, SYNE2, TAF15, TARS2, TBC1D19, TBL3, TCF20, TCHHL1, TCOF1, TCP1, TECR, TEX10, TFCP2, TGM3, THRAP3, TIMM13, TJP1, TMEM209, TMPO, TOP1, TOP2A, TOP2B, TP53, TP53BP1, TPR, TRA2A, TRA2B, TRAF7, TRAP1, TRIM22, TRIM24, TRIM27, TRIM28, TROAP, TSGA10, TSPYL2, TUBA1B, TUBB, TUBB2B, TUBB4B, TUFM, TUSC1, TXN, U2AF2, U2SURP, UBA1, UBAP2L, UBC, UQCRC2, URB2, USP36, UTP11, UTP14A, UTP15, UTP18, UTP20, UTP3, UTP4, UTP6, VDAC2, VIM, VNN2, VWA8, WBP4, WDCP, WDR12, WDR18, WDR3, WDR36, WDR43, WDR74, WDR75, XAB2, XRCC5, XRCC6, XRN2, YBX1, YBX3, YLPM1, YTHDC1, YTHDF3, YWHAE, YWHAQ, YWHAZ, ZC3H14, ZCCHC10, ZCCHC17, ZCCHC3, ZFR, ZMYM3, ZNF280C, ZNF326, ZNF384, ZNF428, ZNF512, ZNF687

Column: EMS209392-supplement-Table_S1.xlsx-Centrinone_Bead_only-Unnamed_0
Genes (1023): AAAS, AARS2, AASS, AATF, ABCA10, ABT1, ACACA, ACACB, ACADM, ACAT1, ACIN1, ACLY, ACP1, ACTB, ACTBL2, ACTG2, ADAR, ADNP, AHCTF1, AIFM1, AKAP8, AKAP8L, ALB, ALDH16A1, ALDH18A1, ALDH5A1, ALYREF, AMOT, ANKRD36B, ANXA2, ANXA5, ANXA7, APOC3, AQR, ARCN1, ARF4, ARF5, ARG1, ARHGDIA, ARL6IP4, ATAD2, ATAD2B, ATAD3A, ATP1A1, ATP2A1, ATP2A2, ATP5F1A, ATP5F1B, ATP5F1C, ATP5F1D, ATP5PO, ATRX, AURKA, AURKB, BAG2, BAG4, BANF1, BAZ1B, BAZ2A, BCLAF1, BIRC5, BLM, BLMH, BLTP3A, BMI1, BMS1, BOP1, BPTF, BRD1, BRIX1, BRPF1, BTNL2, BUB3, BYSL, C11orf98, C1QBP, C1orf35, C5orf24, C8orf33, CAAP1, CACYBP, CALM2, CAPN13, CAPN7, CAPZA1, CAPZB, CASP14, CAT, CBR1, CBX1, CBX3, CBX5, CBX8, CCDC61, CCDC86, CCR1, CCT2, CCT3, CCT4, CCT5, CCT6A, CCT7, CCT8, CDC5L, CDCA5, CDCA8, CDK5, CDYL, CEBPZ, CENPB, CENPC, CENPU, CENPV, CEP170, CEP57, CETN2, CFAP54, CFL1, CHAF1A, CHAF1B, CHAMP1, CHCHD3, CHD1, CHD4, CHERP, CHIA, CHMP2B, CHTOP, CIZ1, CKAP2, CKAP4, CKB, CLIC1, CLINT1, CLPX, CLTC, CLUH, CMAS, CNP, COIL, COPA, COPG2, COX4I1, COXFA4, CP, CPQ, CPS1, CPT2, CRNKL1, CS, CSE1L, CTNND1, CTSD, CTTN, CUL4B, CWC15, CWC22, DAD1, DARS1, DARS2, DBN1, DBT, DCD, DCUN1D1, DDB1, DDOST, DDX10, DDX17, DDX18, DDX21, DDX27, DDX39A, DDX39B, DDX3X, DDX41, DDX47, DDX5, DDX52, DDX56, DHX15, DHX30, DHX33, DHX9, DKC1, DLAT, DLST, DNAH11, DNAJA1, DNAJA2, DNAJA3, DNAJB11, DNAJB8, DNAJC8, DNAJC9, DNMT3A, DNTT, DNTTIP2, DPP4, DSC1, DSCAM, DSG1, DSG2, DSP, DVL2, DYNLL1, EARS2, EBNA1BP2, ECH1, ECI1, ECI2, EED, EEF1A1, EEF1B2, EEF1G, EEF2, EFTUD2, EHMT1, EHMT2, EIF3D, EIF4A1, EIF4A3, EIF4G1, EIF5A, EIF6, ELAC2, ELAVL1, EMD, EMG1, ENDOU, ENO1, ENTR1, EPB41L5, ERAL1, ERCC6L, ERLIN2, ESF1, ESRRA, ETFA, ETFB, EXOSC6, FABP5, FAF2, FAH, FAM133B, FARSA, FASN, FAU, FBL, FLG, FLG2, FLNA, FLOT1, FLOT2, FOXRED1, FTSJ3, FUBP3, FUS, FXR1, GAPDH, GAR1, GATAD2B, GCAT, GFM1, GGCT, GIGYF2, GINM1, GLIS3, GLS, GLUD1, GLYR1, GNAI2, GNAI3, GNAS, GNB1, GNG12, GNL2, GNL3, GPATCH4, GPBP1, GRPEL1, GRWD1, GSK3B, GTF2I, GTPBP10, GTPBP3, GTPBP4, GTPBP6, GUCY2D, H1-0, H1-10, H1-2, H2AC1, H2AC20, H2AC4, H2AZ1, H2BC11, H2BC12, H3C1, HADHA, HADHB, HARS2, HAT1, HAX1, HBA1, HBD, HDAC1, HDAC2, HDHD5, HEATR1, HERC5, HLCS, HMG20A, HMGA2, HMGN1, HMGN5, HNRNPA0, HNRNPA1, HNRNPA1L2, HNRNPA2B1, HNRNPA3, HNRNPAB, HNRNPC, HNRNPD, HNRNPDL, HNRNPF, HNRNPH1, HNRNPH2, HNRNPH3, HNRNPK, HNRNPL, HNRNPM, HNRNPR, HNRNPU, HNRNPUL1, HNRNPUL2, HOXA5, HOXB9, HOXD13, HP1BP3, HRNR, HSD17B10, HSDL2, HSP90AA1, HSP90AB1, HSP90B1, HSPA1B, HSPA5, HSPA6, HSPA8, HSPA9, HSPB1, HSPD1, HSPE1, HSPH1, IARS1, IARS2, IDH2, IDH3A, IDH3B, IFT88, IGF2BP1, IGF2BP2, IGF2BP3, IK, IL5RA, ILF2, ILF3, IMMT, IMP3, IMP4, IMPDH2, INA, INCENP, INTS3, IPO5, IRS4, ISY1, ITGA9, JUP, KAT7, KDM2A, KHDRBS1, KHSRP, KIF14, KIF20A, KIF2A, KIF5C, KLRF1, KMT2A, KNOP1, KPLCE, KPNA2, KPNA4, KPNB1, KRI1, KRR1, KRT1, KRT10, KRT14, KRT16, KRT17, KRT2, KRT3, KRT5, KRT6A, KRT6B, KRT77, KRT78, KRT8, KRT80, KRT9, LACRT, LARS2, LAS1L, LBR, LDHA, LDHB, LGALS7, LIN28B, LMNA, LMNB1, LMNB2, LONP1, LRIF1, LRPPRC, LUC7L2, LUC7L3, LYAR, LYZ, MACROH2A1, MACROH2A2, MAD2L1, MAGED1, MAGED2, MAGOH, MAIP1, MAK16, MAP7, MARCKSL1, MATR3, MBD1, MCCC1, MCCC2, MCM5, MCM7, MDC1, MDH2, MDN1, MECP2, METAP1, MFAP1, MGAM, MGST3, MID1IP1, MIS18A, MKI67, MMUT, MPHOSPH10, MRE11, MROH2B, MRPL12, MRPL13, MRPL22, MRPL23, MRPL28, MRPL37, MRPL50, MRPS17, MRPS18B, MRPS2, MRPS22, MRPS25, MRPS27, MRPS34, MRPS7, MRTO4, MTA1, MTA2, MTA3, MTF2, MTG2, MTHFD1, MTHFD1L, MTHFD2, MTIF2, MTPN, MTREX, MUCL1, MYBBP1A, MYEF2, MYH10, MYH16, MYH3, MYH9, MYL6, NACA, NARS2, NAT10, NBN, NCAPD2, NCAPG, NCAPH, NCBP1, NCBP2, NCBP3, NCOA5, NDUFA10, NDUFA5, NDUFA9, NDUFB4, NDUFS1, NDUFS2, NDUFS3, NDUFS7, NDUFV1, NEDD8, NEFM, NGDN, NIFK, NIP7, NIPBL, NKAP, NKAPD1, NKRF, NLN, NME1, NOC2L, NOC3L, NOC4L, NOL10, NOL11, NOL6, NOL7, NOL8, NOL9, NOLC1, NONO, NOP10, NOP14, NOP16, NOP2, NOP53, NOP56, NOP58, NPM1, NR1D1, NSA2, NSD2, NSL1, NSMCE3, NSMCE4A, NT5DC2, NTPCR, NUCLEOLIN, NUMA1, NUP107, NUP133, NUP153, NUP155, NUP160, NUP205, NUP210, NUP214, NUP35, NUP43, NUP50, NUP54, NUP62, NUP88, NUP93, NUP98, NVL, OAT, OR51B5, P4HB, PA2G4, PABPC1, PABPC1L2A, PABPC4, PABPN1, PAICS, PAK1, PAK1IP1, PANX2, PARN, PARP1, PATL1, PC, PCBP1, PCBP2, PCCA, PCCB, PCDHGC4, PCMT1, PCNA, PDCD11, PDCD6, PDCD6IP, PDHA1, PDHB, PDIA3, PDIA4, PDK3, PDS5B, PEF1, PELP1, PES1, PFN1, PFN2, PGAM2, PGAM5, PGRMC1, PGS1, PHC2, PHF14, PHF2, PHGDH, PHIP, PIP, PITRM1, PKM, PKP1, PKP2, PLCE1, PLEC, PML, PMPCB, PNN, PNPT1, POF1B, POGZ, POLDIP2, POLDIP3, POLR2A, POLR2B, POLR2C, POLR2D, POLR2E, POLR2G, POLR2H, POLR2I, POLR2L, POLRMT, POM121C, PPA2, PPAN, PPIA, PPIB, PPIG, PPP1CC, PPP2CB, PPP2R1A, PPP2R2A, PRDX1, PRDX2, PRDX3, PRDX5, PRDX6, PRKAR2B, PRKDC, PRP4K, PRPF19, PRPF38A, PRPF4, PRPF40A, PRPF6, PRPF8, PSMA4, PSMB5, PSMC3, PSMD11, PSMD2, PSMD3, PTBP1, PTPN1, PUF60, PUM3, PUS1, PWP1, PWP2, PYCR1, PYCR2, QKI, RAB10, RACGAP1, RAD21, RAD23B, RAD50, RAE1, RALY, RAN, RANBP2, RANGAP1, RARS1, RBBP4, RBFOX2, RBM12B, RBM14, RBM17, RBM19, RBM22, RBM28, RBM34, RBM39, RBM4, RBM5, RBM8A, RBMX, RBMX2, RBMXL1, RCC1, RCC2, RCL1, REXO4, RFC4, RIF1, RLF, RNF170, RNF2, RNPS1, RP9, RPA1, RPF1, RPF2, RPL10, RPL10A, RPL11, RPL12, RPL13, RPL14, RPL15, RPL17, RPL18, RPL18A, RPL19, RPL22, RPL23, RPL23A, RPL24, RPL26, RPL27, RPL27A, RPL29, RPL3, RPL31, RPL32, RPL35, RPL35A, RPL36, RPL37A, RPL38, RPL4, RPL5, RPL6, RPL7, RPL7A, RPL7L1, RPL8, RPL9, RPLP0, RPLP1, RPLP2, RPN1, RPN2, RPRD1A, RPRD1B, RPRD2, RPS10, RPS11, RPS12, RPS13, RPS14, RPS15A, RPS16, RPS17, RPS18, RPS19BP1, RPS2, RPS20, RPS23, RPS24, RPS25, RPS26, RPS27, RPS27L, RPS3, RPS3A, RPS4X, RPS5, RPS6, RPS7, RPS8, RPS9, RPSA, RRP1, RRP12, RRP15, RRP1B, RRP36, RRP7A, RRP8, RRP9, RRS1, RSF1, RSL1D1, RSL24D1, RTCB, RUVBL1, RUVBL2, S100A11, S100A7, S100A8, S100A9, SAFB, SAFB2, SAP18, SAR1A, SARNP, SARS2, SBSN, SCAF1, SCGB2A1, SDAD1, SDHA, SDHB, SEC13, SEC22B, SEC23A, SEC61A1, SENP3, SEPTIN2, SERBP1, SF1, SF3A1, SF3A2, SF3A3, SF3B1, SF3B2, SF3B3, SF3B4, SF3B6, SFPQ, SFXN1, SHMT2, SKP1, SLC25A3, SLC25A5, SLC25A6, SLC3A2, SLFN12, SLIRP, SLTM, SMAP2, SMARCA1, SMARCA5, SMARCE1, SMC1A, SMC2, SMC3, SMC4, SMC6, SMNDC1, SMU1, SNRNP200, SNRNP40, SNRPA1, SNRPB, SNRPB2, SNRPD1, SNRPD2, SNRPD3, SNRPE, SNRPF, SNU13, SNW1, SON, SPEN, SPTY2D1, SQSTM1, SRPRB, SRRM1, SRRM2, SRRT, SRSF1, SRSF10, SRSF3, SRSF4, SRSF6, SRSF7, SRSF9, SSB, SSBP1, SSRP1, STAG1, STAG2, STAU1, STIP1, STOML2, STRAP, SUB1, SUCLG1, SUGP2, SUMO2, SUN1, SUPT16H, SUPT6H, SURF6, SUV39H1, SUV39H2, SUZ12, SYNCRIP, TARDBP, TARS2, TASOR, TBL3, TCEAL4, TCF20, TCHH, TCHHL1, TCOF1, TCP1, TECR, TEX10, TGM1, TGM3, TIMM44, TIMM50, TMEM209, TMLHE, TMPO, TOGARAM1, TOP2A, TOP2B, TP53, TP53BP1, TPI1, TPR, TPX2, TRA2A, TRA2B, TRAF7, TRAP1, TRIM24, TRIM28, TRIP12, TRMT10C, TRPV6, TSFM, TSPYL2, TUBA1B, TUBB, TUBB2A, TUBB4B, TUFM, TUSC1, TXN, U2AF1, U2AF2, U2SURP, UBA1, UBAP2L, UBC, UBTF, UHRF1, UMPS, UQCRC1, UQCRC2, URB1, UTP11, UTP14A, UTP15, UTP18, UTP20, UTP23, UTP3, UTP4, UTP6, VDAC1, VDAC2, VDAC3, VIM, VNN1, VNN2, VWA8, WDCP, WDR12, WDR18, WDR3, WDR36, WDR43, WDR46, WDR74, WDR75, XAB2, XPO1, XRCC5, XRCC6, XRN1, XRN2, YARS1, YARS2, YBX1, YBX3, YLPM1, YTHDC1, YTHDF3, YWHAE, YWHAQ, YWHAZ, ZBED11, ZC3H11A, ZC3H14, ZC3H18, ZCCHC17, ZFR, ZNF280C, ZNF326, ZNF384, ZNF428, ZNF512, ZNF638, ZNF687, ZNF703

Column: EMS209392-supplement-Table_S1.xlsx-LFQ-Gene_name
Genes (335): AATF, ABCF1, ACBD3, ACMSD, ADAMTS9, AHI1, AKAP9, AKIP1, AKNA, ALMS1, AMOT, ANKRD26, ARCN1, ARRB2, AURKA, AZGP1, BICD2, BLM, BTRC, C19orf44, C2CD3, CACTIN, CALM3, CAPZA2, CAPZB, CASD1, CBY1, CC2D2A, CCDC102A, CCDC138, CCDC14, CCDC15, CCDC171, CCDC18, CCDC34, CCDC57, CCDC61, CCDC77, CCDC8, CCHCR1, CCP110, CCSAP, CCSER2, CDK5RAP2, CEP112, CEP120, CEP128, CEP131, CEP135, CEP15, CEP152, CEP162, CEP164, CEP170, CEP170B, CEP19, CEP192, CEP20, CEP250, CEP290, CEP295, CEP350, CEP41, CEP43, CEP44, CEP55, CEP57, CEP57L1, CEP63, CEP68, CEP70, CEP72, CEP76, CEP78, CEP83, CEP85, CEP85L, CEP89, CEP95, CEP97, CETN2, CETN3, CFAP410, CHAF1A, CHCHD6, CHD1, CIBAR1, CKAP5, CKMT1A, CLASP1, CLASP2, CNTLN, CNTRL, CNTROB, COPA, COPB1, COPB2, COPE, COPG1, COXFA4, CPA4, CPAP, CPLANE1, CPLANE2, CRBN, CROCC, CSPP1, DCP1A, DCTN2, DCTPP1, DDX47, DDX51, DEK, DLEC1, DNAJC10, DNAL1, DRC4, DZIP1, DZIP1L, EDC4, EEF1D, EEF1G, EFHB, ELOB, ETFB, FAM13A, FAM161A, FBF1, FBXW11, FLG, FMR1, FUS, FUZ, FXR2, GFPT1, GGH, GLYR1, GOPC, GSK3B, H2AC21, HAL, HAUS1, HAUS2, HAUS3, HAUS4, HAUS5, HAUS6, HAUS7, HAUS8, HBA1, HDAC2, HDHD5, HERC2, HMGN5, HOXA13, HRNR, HSBP1, HSD17B10, HSD17B12, HSP90AA1, HSPA5, HYLS1, IDH3B, IFFO1, IFFO2, INTU, IQCB1, IQCC, IRAK1BP1, KCNAB2, KIAA0586, KIAA0753, KIAA1328, KIAA1549, KIF22, KIF27, KIF2A, KIF2C, KIF7, KIZ, KRT34, KRT36, LRRC45, LRRCC1, LUC7L, LUZP1, MAIP1, MAP7D1, MAP7D2, MAP7D3, MAP9, MCPH1, MDC1, METTL22, MIB1, MIIP, MKS1, MPHOSPH9, MRPL47, MRPS26, MYO1C, MZT1, MZT2B, NDE1, NDEL1, NDUFS3, NEDD1, NEFL, NEK1, NEK2, NIN, NME7, NOM1, NOP53, NPHP1, NPHP4, NPM1, NUP54, NUSAP1, ODF2, ODF2L, OFD1, PCM1, PCNT, PDS5B, PHLDB1, PIBF1, PLK1, PLK4, PNCK, POC1A, POC1B, POC5, POLR3H, PPP1CB, PPP1R35, PPP2R3B, PPP2R3C, PRDM15, PRKACA, PRKAR1A, PRKAR2A, PRKCA, PRKG2, PRMT5, PRMT6, PROSER3, RAB11FIP4, RBM15, RCN2, RIDA, RPF1, RPGRIP1L, RPL10, RPL8, RPRD2, RPS11, RSKR, RTTN, S100A14, S100A7, SACK1H, SASS6, SAXO6, SCFD1, SCLT1, SDCCAG8, SENP1, SFI1, SGO1, SHKBP1, SLAIN1, SLAIN2, SLIT2, SLX9, SMARCB1, SMC6, SND1, SPATA18, SPICE1, SPOUT1, SRSF2, SSNA1, SSX2IP, STAG2, STEEP1, STIL, SUFU, TARBP1, TBC1D31, TBCCD1, TCHP, TCTN1, TCTN2, TEX9, TFRC, TMPO, TRIM22, TRIM27, TRIM37, TRIM7, TRMO, TSGA10, TTBK2, TTLL4, TUBA1C, TUBB2A, TUBB3, TUBB6, TUBG1, TUBGCP2, TUBGCP3, TUBGCP4, TUBGCP5, TUBGCP6, TWNK, USO1, USP9X, UTP3, WDPCP, WDR47, WDR62, WDR90, WDR91, WRAP73, YWHAG, YWHAH, ZBTB21, ZC3H12B, ZMYND8, ZNF148, ZNF574, ZNF624, ZNF7, ZNF81
